Paper: PMC9012664
Source: Rummagene, which extracts columns of genes from supplementary tables. Genes are given as human symbols even where the study used another organism, and not in the table's order.

Column: 421_2022_Article_4945.nxml--Gene
Caption: few studies have characterized the associations between genetic variants and elite power/sprint performance (Table **2**)  Genetic markers for power athlete status (Ahmetov et al. 2021)ABHD17CACTG1ACTN3ADCY3ADPGKAGTANGPT2ARPP21BCDIN3DCK-MMCNTFRCRTAC1DHODHGALNTL6GBE1GBF1HIF1αIGF1IL6ITPR1KIF1BLRPPRCMLNMMS22LMTHFRNPIPB6PHACTR1PLEKHB1PPARAαPPARγPPARGC1αR3HDM1RASGRF1RMC1SLC39A8TFAP2DZKSCAN5ZNF608
Genes (33): ADCY3, NPIPB6, MLN, AGT, ACTG1, ADPGK, PHACTR1, PLEKHB1, GBF1, ABHD17C, CRTAC1, MTHFR, IGF1, ITPR1, R3HDM1, KIF1B, CNTFR, IL6, ZNF608, RMC1, TFAP2D, RASGRF1, LRPPRC, GALNTL6, SLC39A8, BCDIN3D, MMS22L, ANGPT2, DHODH, ACTN3, GBE1, ARPP21, ZKSCAN5
